Paper: PMC6942040 (part 1 of 2)
Gene lists read by software from the paper's tables and supplementary files (Rummagene). Names were converted to human gene symbols, whatever the organism studied; row order is not kept.

Column: 439_2019_2069_MOESM16_ESM.xlsx-Gene_list-Gene
Caption: Supplementary material 16 (XLSX 1239 kb)
Genes (1719): AAK1, AATF, ABCA12, ABCA13, ABCB1, ABCB6, ABCC1, ABCC4, ABCC8, ABHD4, ABI3BP, ABL1, ABLIM1, ABLIM3, ABR, ABTB3, ACAP2, ACER3, ACO1, ACOT11, ACOT7, ACOX1, ACRBP, ACTR2, ACYP2, ADA2, ADAM12, ADAM19, ADAM23, ADAM32, ADAMTS12, ADAMTS14, ADAMTS18, ADAMTS20, ADAMTS6, ADAMTS7, ADAMTSL1, ADAMTSL3, ADAP2, ADARB1, ADCK1, ADCY3, ADCY5, ADCY7, ADGB, ADGRD1, ADGRE2, ADGRL2, ADGRL3, ADGRL4, ADGRV1, ADRA1B, AFF1, AFG1L, AFG2B, AGAP1, AGBL1, AGBL3, AGBL4, AGK, AGO1, AGPAT4, AHCTF1, AHI1, AHNAK, AIM2, AIPL1, AK5, AKAP19, AKAP6, AKIRIN2, AKNA, AKR1D1, ALDH7A1, ALG5, ALK, ALOX5AP, ALX4, AMFR, AMPD3, AMPH, ANAPC10, ANGPT4, ANK3, ANKFN1, ANKRD29, ANKRD33B, ANKRD44, ANKRD6, ANKS1B, ANKS3, ANO5, ANTXR1, ANTXR2, ANXA13, ANXA2, ANXA4, ANXA7, AOAH, AP1S1, AP2B1, AP3B1, AP3B2, APBB1IP, APBB2, APELA, APOC4, APOL1, APOLD1, AQP2, ARHGAP10, ARHGAP15, ARHGAP22, ARHGAP24, ARHGAP26, ARHGAP44, ARHGEF10, ARHGEF28, ARHGEF3, ARHGEF38, ARHGEF4, ARHGEF7, ARID1A, ARK2C, ARL8B, ARMC7, ARMH4, ARNT2, ASAH2B, ASB1, ASB13, ASB4, ASB7, ASCC3, ASIC2, ASIC5, ASPA, ASS1, ASTN1, ASTN2, ATF3, ATG16L1, ATL2, ATOSA, ATP10D, ATP13A4, ATP2B2, ATP2B4, ATP2C2, ATP6V1E2, ATP8B1, ATP8B4, ATP9B, ATRNL1, ATXN1, ATXN7L1, AXDND1, B4GALNT2, BACH2, BANF2, BARD1, BASP1, BAZ1A, BBOX1, BBS9, BCAR3, BCAS3, BCAS4, BCHE, BCKDHB, BCL2L13, BCL2L14, BHMT2, BIRC6, BLM, BMAL2, BMP3, BNC2, BORCS5, BRAF, BRD2, BTBD9, BTC, BUB1, C10orf90, C12orf75, C19orf81, C1QTNF7, C20orf141, C21orf91, C2orf76, C4BPA, C6, C6orf52, C6orf62, C7, C8orf34, C9, CA6, CA9, CAB39L, CABCOCO1, CABIN1, CACHD1, CACNA1A, CACNA1C, CACNA1D, CACNA1E, CACNA2D1, CACNA2D3, CACNB2, CACNB4, CACNG2, CADM2, CADM3, CADPS, CALM1, CALN1, CAMK4, CAMKMT, CAMTA1, CAP2, CAPN13, CAPSL, CARD18, CASP3, CASS4, CAST, CATSPERG, CAV2, CBLN4, CBX6, CC2D1B, CCDC102A, CCDC102B, CCDC125, CCDC136, CCDC177, CCDC3, CCDC33, CCDC39, CCDC6, CCDC85A, CCDC85C, CCDC88A, CCL15, CCL17, CCL18, CCND2, CCNG2, CCR3, CCSER1, CD226, CD300C, CD33, CD36, CD48, CD70, CD80, CD86, CD96, CDC14A, CDCA7L, CDCP1, CDH1, CDH12, CDH13, CDH17, CDH18, CDH19, CDH23, CDH4, CDH7, CDH8, CDIN1, CDK14, CDKL4, CDKN1A, CDNF, CDON, CDS2, CDYL, CECR2, CELF2, CELF5, CEMIP, CEMIP2, CEP128, CEP162, CEP78, CEP85L, CERKL, CERS3, CERS6, CFAP299, CFAP54, CFAP77, CFAP91, CFAP92, CFTR, CGNL1, CHAF1B, CHAT, CHD4, CHD7, CHDH, CHODL, CHRM3, CHRNB4, CHST11, CHTOP, CKS1B, CLCA4, CLDN11, CLEC1A, CLHC1, CLIC4, CLIP2, CLNK, CLSTN1, CLSTN2, CLVS1, CMIP, CMPK2, CMTM2, CMTM8, CNBD1, CNGB1, CNN3, CNTN1, CNTN3, CNTN4, CNTN5, CNTN6, CNTNAP2, CNTNAP4, CNTNAP5, COBL, COL11A1, COL11A2, COL18A1, COL19A1, COL21A1, COL22A1, COL23A1, COL24A1, COL25A1, COL4A1, COL4A2, COLEC10, COLGALT2, COMMD10, COPS7A, COQ8A, CORIN, COX8A, CPA6, CPED1, CPLX2, CPNE3, CPNE4, CPNE8, CPT1C, CR1, CRB1, CREB3L2, CREBRF, CRISP1, CRISP3, CRMP1, CRPPA, CSGALNACT1, CSMD1, CSMD2, CSNK2A2IP, CSRNP3, CSTF3, CTBP2, CTBS, CTDP1, CTIF, CTNNA1, CTNNA2, CTNNA3, CTNNBL1, CTU1, CUBN, CUX2, CYB5R1, CYFIP2, CYP11B2, CYP24A1, CYP39A1, CYRIA, CYYR1, DAAM2, DAB1, DACH1, DAPK1, DBX1, DCAF1, DCC, DCDC2C, DCLK1, DCTN1, DDAH1, DDB2, DDX10, DDX19A, DDX39B, DDX60L, DENND1B, DENND2A, DERL1, DESI2, DGKB, DGKG, DGKI, DHX34, DLC1, DLG2, DLGAP1, DLGAP2, DMAC1, DMRT1, DNAH10, DNAH11, DNAH14, DNAH17, DNAH5, DNAH6, DNAH7, DNAH8, DNAJB13, DNAJC13, DNAJC18, DNAJC2, DNAJC5B, DNER, DNM3, DOCK1, DOCK4, DOCK5, DOK5, DOK6, DPF3, DPH2, DPP10, DPPA4, DPYD, DRAM1, DRD1, DRD3, DROSHA, DSC3, DSCAM, DSCAML1, DSG4, DST, DSTN, DSTYK, DTHD1, DTNA, DTNB, DTNBP1, DYTN, DZANK1, E2F3, E2F7, EBF2, EBF3, ECH1, EDIL3, EGLN3, EHHADH, EIF2B1, EIF3D, EIF3H, EIF4E3, ELAPOR1, ELAVL4, ELF1, ELL, ELMO1, ELOVL2, ELOVL6, EMC10, EML1, ENAH, ENOX1, ENPP1, ENPP6, ENTHD1, ENTREP2, EP300, EPB41L1, EPB41L2, EPB41L4A, EPHA5, EPHB1, EPHX2, EPN2, EPOP, EPSTI1, ERBB4, ERC2, ERG, ERGIC1, ERICH3, ERICH6, ERN1, ESRRG, ETFBKMT, ETS1, ETV6, EXO1, EXT1, EYA2, EZR, FABP12, FAM117B, FAM135A, FAM174B, FAM217A, FAM227A, FAM32A, FAR2, FARP1, FARS2, FAT3, FAT4, FBLN7, FBXL13, FBXL17, FBXL19, FBXL7, FBXW12, FCGBP, FCRLA, FER, FFAR4, FGD4, FGF1, FGF14, FGF7, FGGY, FGR, FHDC1, FHIP2A, FHIT, FIG4, FIGN, FKBP5, FMN1, FMN2, FMNL2, FMO5, FNDC3B, FOXK1, FOXN3, FOXP2, FREM1, FRMD4A, FRMD5, FRMD6, FRMPD2, FRRS1, FSHR, FSTL4, FSTL5, FTO, FUT9, FXYD6, FYB1, GAB2, GABBR1, GABBR2, GABRA1, GABRA4, GABRA5, GABRA6, GABRB2, GABRG2, GABRG3, GABRR2, GABRR3, GAD2, GALNT16, GALNT18, GALNT6, GALNT7, GAREM1, GAS2, GBP4, GCM2, GDA, GEMIN5, GFOD1, GFRA1, GFRA2, GGCT, GGH, GHRHR, GID4, GLB1L2, GLCCI1, GLDC, GLI2, GLI3, GLIS3, GLP1R, GLP2R, GLRA1, GLRA3, GLRX3, GLT1D1, GLT8D2, GMDS, GMPR, GNA13, GNA14, GNA15, GNAL, GNGT1, GOLGA7B, GOLM1, GPATCH8, GPC5, GPC6, GPHA2, GPM6A, GPR150, GPR158, GPR176, GPRIN3, GPX5, GRAMD1B, GRAMD2B, GRAP2, GRB2, GRIA4, GRID2, GRID2IP, GRIK1, GRIK3, GRIK4, GRIN2A, GRIN2B, GRIP1, GRM1, GRM3, GRM4, GRM5, GRM7, GRM8, GSG1, GSG1L, GSTM3, H2BC26, HACD2, HAO2, HAPLN2, HAPSTR1, HAUS5, HBE1, HDAC9, HECW1, HECW2, HEG1, HEY2, HHAT, HHIP, HINFP, HIVEP3, HK1, HKDC1, HLA-DMA, HLA-DOA, HLA-DOB, HLA-DQB1, HLA-DQB2, HLA-DRA, HLA-DRB1, HLA-G, HMG20A, HMGCLL1, HMGXB3, HMGXB4, HNRNPA1L3, HOOK3, HOXA2, HOXC4, HOXD13, HPSE2, HS2ST1, HS3ST4, HSD11B1, HSD17B2, HSD17B6, HSPA12A, HSPA1B, HSPA1L, HTR3B, HTR7, ICA1, ICA1L, IDH3B, IFFO2, IFI16, IFT122, IFT25, IGF1R, IGSF21, IGSF22, IL12RB2, IL16, IL17RB, IL1RAP, IL1RN, IL20RA, IL23A, IL36B, IL6ST, IMMP2L, INAFM2, INPP4B, INPP5F, INSM1, INSR, INTS4, IQCM, IQGAP2, IQSEC1, IRAK2, IRF4, IRS2, ISG20, ITGA1, ITGA2, ITGA4, ITGA8, ITGA9, ITGB1, ITGB2, ITGB3, ITK, ITPK1, ITPR1, IWS1, IYD, JARID2, JAZF1, JCAD, JHY, KALRN, KAT2B, KAT6B, KATNB1, KAZN, KCNC1, KCNH1, KCNH7, KCNH8, KCNIP1, KCNIP4, KCNJ3, KCNJ6, KCNK10, KCNK12, KCNMA1, KCNMB2, KCNN2, KCNN3, KCNQ3, KCNQ5, KCNT2, KCTD1, KCTD8, KDM2B, KDM4C, KDM5B, KHNYN, KIAA1217, KIAA1549, KIAA2012, KIF13B, KIF16B, KIF26B, KIF3A, KIF5B, KITLG, KLF12, KLF13, KLF7, KLHDC10, KLHL31, KLK1, KLK9, KRT23, KRT27, KYAT3, KYNU, LAIR1, LAMA2, LAMA3, LAMA4, LANCL1, LARGE1, LCORL, LDLRAD3, LEPR, LGALS3, LGALS4, LGI1, LHFPL6, LINGO2, LINS1, LIPC, LIPG, LMO4, LOXL2, LPAR1, LPCAT1, LPP, LRAT, LRBA, LRFN1, LRFN2, LRMDA, LRP1B, LRP3, LRRC27, LRRC4C, LRRC74A, LRRTM4, LSAMP, LURAP1L, LUZP2, LY6G5C, LYPD5, MACF1, MACROD2, MACROH2A2, MAGI1, MAGI2, MALRD1, MAML2, MAML3, MAP1B, MAP1LC3B2, MAP3K20, MAP3K5, MAP7, MARCHF1, MARCHF5, MARCHF8, MARK1, MARK4, MAST4, MASTL, MAT1A, MB21D2, MBLAC2, MBOAT1, MBTPS1, MCF2L2, MCHR1, MCHR2, MCM5, MCTP1, MCUR1, MDGA2, ME1, MEAK7, MECOM, MED12L, MED26, MED29, MED7, MEGF10, MEIOSIN, MEIS2, MERTK, METAP1, METTL24, MFSD1, MFSD2A, MGAT5, MGRN1, MICAL2, MICB, MICOS10, MICU1, MIER3, MINDY4, MITF, MKI67, MKRN3, MKS1, MKX, MMP19, MMP26, MMRN1, MMS19, MOB3B, MOGAT1, MON1B, MOSMO, MOV10L1, MOXD1, MPHOSPH9, MPP7, MPPE1, MPPED2, MPRIP, MPZ, MRPL17, MRPL24, MRPL42, MRPS31, MSH5, MSI2, MSR1, MSRA, MSRB2, MTFMT, MTHFD1L, MTRFR, MTUS2, MUC13, MUC22, MUC4, MUCL1, MUSK, MVB12A, MX2, MYBPC1, MYEOV, MYH10, MYH11, MYH6, MYH9, MYL12BP2, MYLK4, MYO16, MYO18A, MYO18B, MYO1D, MYO1F, MYO1H, MYO3A, MYO3B, MYO5C, MYO7B, MYOCD, MYOM2, NAALADL2, NADSYN1, NAGA, NALCN, NALF1, NAT1, NAT16, NAV2, NBAS, NCAM1, NCAM2, NCF4, NCK2, NCKAP5, NCOA1, NDFIP2, NDRG1, NEBL, NECAP2, NEGR1, NEK7, NELL1, NEO1, NETO1, NEURL1, NFAM1, NFATC2, NFIA, NFIB, NFIL3, NFKBIL1, NGDN, NGEF, NHLH1, NHSL1, NIBAN2, NIPAL2, NKAIN2, NKAIN3, NLGN1, NLN, NLRP5, NMNAT2, NMUR2, NNT, NOL4, NOL4L, NOS1, NOTCH4, NOVA1, NPAS3, NPEPL1, NPRL3, NR1H4, NR2F2, NR3C2, NR5A2, NRCAM, NREP, NRG2, NRG3, NRP1, NRP2, NRXN1, NRXN3, NSG1, NSRP1, NSUN2, NT5DC3, NTM, NTN4, NTRK3, NTSR1, NUB1, NUBPL, NUP155, NUP210L, NUP93, NXPE1, NXPH1, NYAP2, OAS3, OCSTAMP, ODAD2, ODF1, OLFM2, OPCML, OR11H6, OR1L3, OR2A14, OR2B11, OR2I1, OR2J3, OR4C15, OR4N5, OR51L1, OR51V1, OR52E1, OR52E2, OR52N2, OR6C4, OR6K6, OR6N1, OR7A10, OR7A17, OR7E24, OR8A1, OSBPL10, OSBPL1A, OSBPL3, OSGIN2, OTOR, OTUB2, OVCH2, PACRG, PADI4, PALD1, PALM2AKAP2, PAPPA2, PAPSS1, PAPSS2, PARD3B, PARP11, PARVB, PATE2, PATJ, PAWR, PAX2, PBLD, PCCA, PCDH15, PCDH9, PCED1B, PCGF5, PCLO, PCMTD1, PCSK5, PDCD1LG2, PDE10A, PDE11A, PDE1C, PDE3A, PDE4B, PDE4D, PDE6C, PDE7A, PDE8B, PDGFD, PDZRN3, PDZRN4, PEAK1, PEBP4, PEG10, PFKFB3, PGCKA1, PGR, PHACTR1, PHACTR2, PHF21B, PHGDH, PI4K2A, PID1, PIEZO2, PIGK, PIGN, PIGO, PIK3AP1, PIK3C2B, PKD2L1, PLA2G4A, PLA2R1, PLB1, PLCB1, PLCB4, PLCE1, PLCXD2, PLEKHA5, PLEKHM3, PLG, PLPPR1, PLXNA4, PLXNC1, PMP22, PMS2, PNLIPRP3, POLD3, POLR3K, PON1, POSTN, POU2AF1, POU6F2, PPFIA2, PPIA, PPIP5K1, PPM1D, PPM1H, PPM1L, PPP1R12B, PPP1R12C, PPP1R15B, PPP2R2B, PRDM1, PRDM10, PRDM11, PREP, PREX2, PRICKLE2, PRKAB2, PRKCB, PRKCQ, PRKD1, PRKG1, PRKG2, PRKN, PRLHR, PRMT8, PROM1, PRP4K, PRPF6, PRRG4, PRSS16, PRSS37, PRTFDC1, PRXL2A, PSD2, PSD3, PSMB8, PSMD12, PSMD5, PSME4, PTCD2, PTER, PTK2B, PTPN14, PTPRD, PTPRG, PTPRM, PTPRN, PTPRR, PTPRS, PTPRT, PUM3, PXDNL, R3HCC1L, RAB10, RAB22A, RAB38, RAB3IP, RABGAP1L, RACGAP1, RAD50, RAD51B, RAI14, RALA, RALGAPB, RANGAP1, RAP1GAP2, RAPGEF5, RARB, RASGRF2, RASGRP1, RASGRP3, RASSF4, RASSF5, RBAK, RBBP8, RBFOX1, RBFOX2, RBM28, RBM45, RBM47, RBMS2, RBPJ, RBPMS, RCAN1, RCAN2, RCBTB1, RCL1, RCSD1, RECK, REG3A, RELN, RESP18, RETREG1, REV1, RFC3, RFTN1, RFTN2, RFX3, RGL3, RGS1, RGS20, RGS6, RGS7, RHBDL2, RHOBTB2, RHOBTB3, RHOH, RIC1, RILPL2, RIMS1, RIMS4, RIN2, RIN3, RINL, RIOK2, RIPK1, RMC1, RNASE8, RNASE9, RNF121, RNF144A, RNF150, RNF213, RNF216, RNF39, RNF7, RNF8, RNH1, RNPEP, ROBO2, ROBO4, ROR1, RORA, RP1L1, RP9, RPA3, RPH3A, RPH3AL, RPL26L1, RPS14, RPS6KA2, RSU1, RTRAF, RUFY3, RUNX1, RUNX3, RXRG, RYR1, RYR2, RYR3, S1PR3, SAMD4A, SAMD4B, SAMD5, SAMD9, SAMSN1, SASH1, SATB1, SAXO6, SBF2, SBSN, SCAMP5, SCARB1, SCARB2, SCD, SCFD1, SCGN, SCMH1, SCN2B, SCNN1A, SCYGR5, SDC4, SDK1, SDK2, SEC14L1, SEC24B, SEL1L3, SEMA3C, SEMA3E, SEMA4D, SEMA5A, SENP6, SEPTIN9, SERPINA9, SERPINB11, SERPINI1, SERPINI2, SERTAD2, SF3A1, SFMBT2, SGCD, SGCZ, SGMS1, SGTB, SH2D4A, SH3GL2, SH3PXD2A, SH3RF1, SH3RF3, SHC4, SHISA6, SHISA9, SHLD1, SHQ1, SHROOM3, SIAH3, SIGLECL1, SIK3, SIL1, SIRPA, SIRPB1, SIRPG, SIRT2, SKA2, SKAP1, SKAP2, SLAMF9, SLC12A1, SLC14A2, SLC15A1, SLC17A8, SLC18A1, SLC1A3, SLC1A4, SLC20A2, SLC22A12, SLC22A2, SLC22A3, SLC22A8, SLC24A4, SLC25A21, SLC25A48, SLC26A9, SLC27A6, SLC28A1, SLC31A2, SLC35E2B, SLC35E4, SLC35F1, SLC35F2, SLC37A1, SLC38A1, SLC38A8, SLC38A9, SLC39A11, SLC39A12, SLC40A1, SLC44A3, SLC6A11, SLC6A2, SLC7A7, SLC7A8, SLC8A1, SLCO3A1, SLCO5A1, SLIT1, SLIT2, SLIT3, SMC3, SMG7, SMIM36, SMOC2, SMYD3, SNAP25, SNRPD3, SNRPN, SNTB1, SNTB2, SNTG1, SNTG2, SNX10, SNX29, SNX3, SNX9, SOD3, SORBS1, SORCS1, SORCS2, SORCS3, SOX5, SOX6, SP100, SP4, SPAG16, SPAG17, SPAG6, SPATA21, SPATA6, SPATA6L, SPG21, SPINK6, SPMIP7, SPOCK1, SPOCK3, SPON1, SPRTN, SPRYD4, SPSB4, SQOR, SRC, SRP72, SRRM4, SS18L1, SSBP2, SSBP3, SSPN, ST14, ST18, ST6GALNAC3, STAB2, STAT4, STAU2, STC1, STEAP1B, STIM1, STK11, STK24, STK32A, STK32B, STK39, STON2, STRBP, STRN, STX7, SUGCT, SULF1, SULF2, SUMF1, SV2B, SV2C, SVIL, SYDE1, SYDE2, SYN3, SYNE1, SYNE2, SYNGR1, SYNPR, SYT2, TAAR6, TACC2, TACR1, TAF13, TAF8, TAFA1, TAFA2, TAGLN3, TAMM41, TANC1, TAP2, TARBP1, TAS2R31, TBC1D1, TBC1D14, TBC1D19, TBC1D22A, TBC1D22B, TBC1D5, TBC1D9B, TBL2, TCAF1, TCF12, TCF20, TCF4, TCF7L2, TCFL5, TDRD5, TECTA, TEK, TENM2, TENM3, TENM4, TERB1, TESPA1, TET3, TEX14, TEX29, TFCP2L1, TG, TGFBR2, TGIF1, THADA, THRB, THSD4, THSD7B, THUMPD2, TIAM2, TINCR, TLE1, TLE3, TLN2, TM4SF4, TM4SF5, TMC5, TMC7, TMEM108, TMEM120B, TMEM131L, TMEM132D, TMEM154, TMEM179, TMEM181, TMEM232, TMEM253, TMEM266, TMEM63C, TMPRSS11A, TMPRSS2, TMPRSS3, TMTC2, TNFRSF13B, TNFRSF19, TNFRSF1B, TNFSF14, TNFSF4, TNIK, TNIP1, TNNI3K, TNRC6B, TNS1, TNS3, TNXB, TOM1, TOP3A, TOX, TOX2, TPD52L1, TPH2, TPRG1, TRAK1, TRAPPC11, TRAPPC9, TRIM2, TRIM26, TRIT1, TRMT6, TRPC4, TRPM3, TRPM8, TRPS1, TSBP1, TSEN15, TSHZ2, TSLP, TSPAN9, TSPEAR, TTC12, TTC27, TTC29, TTC38, TTC39C, TTC6, TTLL11, TUB, TUFT1, TVP23A, TXNDC11, TXNDC15, TYR, UBASH3B, UBD, UBE3A, UBE3C, UBE3D, UBE4B, UBIAD1, UBR1, UFSP2, UGT2A2, UGT2B4, ULK4, UNC13A, UNC13C, UNC5B, UNC5C, UNC80, UPK3A, USH2A, USP10, USP18, USP20, USP25, USP33, USP45, USP7, UTRN, VAMP5, VANGL2, VAT1L, VAV3, VAX2, VCAM1, VDAC3, VGLL4, VPS13B, VPS26A, VPS35L, VPS41, VPS53, VRK1, VTI1A, VWA5B1, VWC2, VWDE, WASHC4, WDFY4, WDPCP, WDR36, WDR46, WDR49, WDR64, WDR70, WDR72, WDR73, WNK2, WWC1, WWOX, WWP1, WWP2, XKR6, XKR8, XPNPEP1, XPO1, XPOT, XRCC5, XXYLT1, XYLT1, YTHDC2, ZAR1L, ZBTB10, ZBTB2, ZBTB7C, ZC3H10, ZDHHC2, ZFAT, ZFHX3, ZFYVE28, ZGPAT, ZHX2, ZKSCAN4, ZMYM1, ZMYND8, ZNF142, ZNF154, ZNF217, ZNF322, ZNF33B, ZNF385B, ZNF385D, ZNF407, ZNF423, ZNF436, ZNF485, ZNF521, ZNF528, ZNF536, ZNF543, ZNF558, ZNF565, ZNF596, ZNF620, ZNF675, ZNF679, ZNF736, ZNF75A, ZNF789, ZNF804B, ZNHIT3, ZNRF1, ZNRF3, ZPLD1, ZSWIM7

Column: 439_2019_2069_MOESM16_ESM.xlsx-SNP_annotation-Unnamed_5
Caption: Supplementary material 16 (XLSX 1239 kb)
Genes (1703): AAK1, AATF, ABCA12, ABCA13, ABCB1, ABCB6, ABCC1, ABCC4, ABCC8, ABHD4, ABI3BP, ABL1, ABLIM1, ABLIM3, ABR, ABTB3, ACAP2, ACER3, ACO1, ACOT11, ACOX1, ACRBP, ACTR2, ACYP2, ADA2, ADAM12, ADAM19, ADAM23, ADAM32, ADAMTS12, ADAMTS14, ADAMTS18, ADAMTS20, ADAMTS6, ADAMTS7, ADAMTSL1, ADAMTSL3, ADAP2, ADARB1, ADCK1, ADCY3, ADCY5, ADCY7, ADGB, ADGRD1, ADGRE2, ADGRL2, ADGRL3, ADGRL4, ADGRV1, ADRA1B, AFF1, AFG1L, AFG2B, AGAP1, AGBL1, AGBL3, AGBL4, AGK, AGO1, AGPAT4, AHCTF1, AHI1, AHNAK, AIM2, AIPL1, AK5, AKAP19, AKAP6, AKIRIN2, AKNA, AKR1D1, ALDH7A1, ALG5, ALK, ALOX5AP, ALX4, AMFR, AMPD3, AMPH, ANAPC10, ANGPT4, ANK3, ANKFN1, ANKRD29, ANKRD33B, ANKRD44, ANKRD6, ANKS1B, ANKS3, ANO5, ANTXR1, ANTXR2, ANXA13, ANXA2, ANXA4, ANXA7, AOAH, AP1S1, AP2B1, AP3B1, AP3B2, APBB1IP, APBB2, APELA, APOC4, APOL1, APOLD1, AQP2, ARHGAP10, ARHGAP15, ARHGAP22, ARHGAP24, ARHGAP26, ARHGAP44, ARHGEF10, ARHGEF28, ARHGEF3, ARHGEF38, ARHGEF4, ARHGEF7, ARK2C, ARL8B, ARMC7, ARMH4, ARNT2, ASAH2B, ASB1, ASB13, ASB4, ASB7, ASCC3, ASIC2, ASIC5, ASPA, ASS1, ASTN1, ASTN2, ATF3, ATG16L1, ATL2, ATOSA, ATP10D, ATP13A4, ATP2B2, ATP2B4, ATP2C2, ATP6V1E2, ATP8B1, ATP8B4, ATP9B, ATRNL1, ATXN1, ATXN7L1, AXDND1, B4GALNT2, BACH2, BANF2, BARD1, BASP1, BAZ1A, BBOX1, BBS9, BCAR3, BCAS3, BCAS4, BCHE, BCKDHB, BCL2L13, BCL2L14, BHMT2, BIRC6, BLM, BMAL2, BMP3, BNC2, BORCS5, BRAF, BRD2, BTBD9, BTC, BUB1, C10orf90, C12orf75, C19orf81, C1QTNF7, C20orf141, C21orf91, C2orf76, C4BPA, C6, C6orf52, C6orf62, C7, C8orf34, C9, CA9, CAB39L, CABCOCO1, CABIN1, CACHD1, CACNA1A, CACNA1C, CACNA1D, CACNA1E, CACNA2D1, CACNA2D3, CACNB2, CACNB4, CACNG2, CADM2, CADM3, CADPS, CALM1, CALN1, CAMK4, CAMKMT, CAMTA1, CAP2, CAPN13, CAPSL, CARD18, CASP3, CASS4, CAST, CATSPERG, CAV2, CBLN4, CBX6, CC2D1B, CCDC102A, CCDC102B, CCDC125, CCDC136, CCDC177, CCDC3, CCDC33, CCDC39, CCDC6, CCDC85A, CCDC85C, CCDC88A, CCL15, CCL17, CCL18, CCND2, CCNG2, CCR3, CCSER1, CD226, CD300C, CD33, CD36, CD48, CD70, CD80, CD86, CD96, CDC14A, CDCA7L, CDCP1, CDH1, CDH12, CDH13, CDH17, CDH18, CDH19, CDH23, CDH4, CDH7, CDH8, CDIN1, CDK14, CDKL4, CDKN1A, CDNF, CDON, CDS2, CDYL, CECR2, CELF2, CELF5, CEMIP, CEMIP2, CEP128, CEP162, CEP78, CEP85L, CERKL, CERS3, CERS6, CFAP299, CFAP54, CFAP77, CFAP91, CFAP92, CFTR, CGNL1, CHAF1B, CHAT, CHD4, CHD7, CHDH, CHODL, CHRM3, CHRNB4, CHST11, CHTOP, CKS1B, CLCA4, CLDN11, CLEC1A, CLHC1, CLIP2, CLNK, CLSTN2, CLVS1, CMIP, CMPK2, CMTM2, CMTM8, CNBD1, CNGB1, CNN3, CNTN1, CNTN3, CNTN4, CNTN5, CNTN6, CNTNAP2, CNTNAP4, CNTNAP5, COBL, COL11A1, COL11A2, COL18A1, COL19A1, COL21A1, COL22A1, COL23A1, COL24A1, COL25A1, COL4A1, COL4A2, COLEC10, COLGALT2, COMMD10, COPS7A, COQ8A, CORIN, COX8A, CPA6, CPED1, CPLX2, CPNE3, CPNE4, CPNE8, CPT1C, CR1, CRB1, CREB3L2, CREBRF, CRISP1, CRISP3, CRMP1, CRPPA, CSGALNACT1, CSMD1, CSMD2, CSNK2A2IP, CSRNP3, CSTF3, CTBP2, CTBS, CTDP1, CTIF, CTNNA1, CTNNA2, CTNNA3, CTNNBL1, CTU1, CUBN, CUX2, CYB5R1, CYFIP2, CYP11B2, CYP24A1, CYP39A1, CYRIA, CYYR1, DAAM2, DAB1, DACH1, DAPK1, DBX1, DCAF1, DCC, DCDC2C, DCLK1, DCTN1, DDAH1, DDB2, DDX10, DDX19A, DDX39B, DDX60L, DENND1B, DENND2A, DERL1, DESI2, DGKB, DGKG, DGKI, DHX34, DLC1, DLG2, DLGAP1, DLGAP2, DMAC1, DMRT1, DNAH10, DNAH11, DNAH14, DNAH17, DNAH5, DNAH6, DNAH7, DNAH8, DNAJB13, DNAJC13, DNAJC18, DNAJC2, DNAJC5B, DNER, DNM3, DOCK1, DOCK4, DOCK5, DOK5, DOK6, DPF3, DPH2, DPP10, DPPA4, DPYD, DRAM1, DRD1, DRD3, DROSHA, DSC3, DSCAM, DSCAML1, DSG4, DST, DSTN, DSTYK, DTHD1, DTNA, DTNB, DTNBP1, DYTN, DZANK1, E2F3, E2F7, EBF2, EBF3, ECH1, EDIL3, EGLN3, EHHADH, EIF2B1, EIF3D, EIF3H, EIF4E3, ELAPOR1, ELAVL4, ELF1, ELL, ELMO1, ELOVL2, ELOVL6, EMC10, EML1, ENAH, ENOX1, ENPP1, ENPP6, ENTHD1, ENTREP2, EP300, EPB41L1, EPB41L2, EPB41L4A, EPHA5, EPHB1, EPHX2, EPN2, EPOP, EPSTI1, ERBB4, ERC2, ERG, ERGIC1, ERICH6, ERN1, ESRRG, ETFBKMT, ETS1, ETV6, EXO1, EXT1, EYA2, EZR, FABP12, FAM117B, FAM135A, FAM174B, FAM217A, FAM227A, FAM32A, FAR2, FARP1, FARS2, FAT3, FAT4, FBLN7, FBXL13, FBXL17, FBXL19, FBXL7, FBXW12, FCGBP, FCRLA, FER, FFAR4, FGD4, FGF1, FGF14, FGF7, FGGY, FGR, FHDC1, FHIP2A, FHIT, FIG4, FIGN, FKBP5, FMN1, FMN2, FMNL2, FMO5, FNDC3B, FOXK1, FOXN3, FOXP2, FREM1, FRMD4A, FRMD5, FRMD6, FRMPD2, FRRS1, FSHR, FSTL4, FSTL5, FTO, FUT9, FXYD6, FYB1, GAB2, GABBR1, GABBR2, GABRA1, GABRA4, GABRA5, GABRA6, GABRB2, GABRG2, GABRG3, GABRR2, GABRR3, GAD2, GALNT16, GALNT18, GALNT6, GALNT7, GAREM1, GAS2, GBP4, GCM2, GDA, GEMIN5, GFOD1, GFRA1, GFRA2, GGCT, GGH, GHRHR, GID4, GLB1L2, GLCCI1, GLDC, GLI2, GLI3, GLIS3, GLP1R, GLP2R, GLRA1, GLRA3, GLRX3, GLT1D1, GLT8D2, GMDS, GMPR, GNA13, GNA14, GNA15, GNAL, GNGT1, GOLGA7B, GOLM1, GPATCH8, GPC5, GPC6, GPHA2, GPM6A, GPR150, GPR158, GPR176, GPRIN3, GPX5, GRAMD1B, GRAMD2B, GRAP2, GRB2, GRIA4, GRID2, GRID2IP, GRIK1, GRIK4, GRIN2A, GRIN2B, GRIP1, GRM1, GRM3, GRM4, GRM5, GRM7, GRM8, GSG1, GSG1L, GSTM3, H2BC26, HACD2, HAO2, HAPLN2, HAPSTR1, HAUS5, HBE1, HDAC9, HECW1, HECW2, HEG1, HEY2, HHAT, HHIP, HINFP, HK1, HKDC1, HLA-DMA, HLA-DOA, HLA-DOB, HLA-DQB1, HLA-DQB2, HLA-DRA, HLA-DRB1, HLA-G, HMG20A, HMGCLL1, HMGXB3, HMGXB4, HNRNPA1L3, HOOK3, HOXA2, HOXC4, HOXD13, HPSE2, HS2ST1, HS3ST4, HSD11B1, HSD17B2, HSD17B6, HSPA12A, HSPA1B, HSPA1L, HTR3B, HTR7, ICA1, ICA1L, IDH3B, IFI16, IFT122, IGF1R, IGSF21, IGSF22, IL12RB2, IL16, IL17RB, IL1RAP, IL1RN, IL20RA, IL23A, IL36B, IL6ST, IMMP2L, INAFM2, INPP4B, INPP5F, INSM1, INSR, INTS4, IQCM, IQGAP2, IQSEC1, IRAK2, IRF4, IRS2, ISG20, ITGA1, ITGA2, ITGA4, ITGA8, ITGA9, ITGB1, ITGB2, ITGB3, ITK, ITPK1, ITPR1, IWS1, IYD, JARID2, JAZF1, JCAD, JHY, KALRN, KAT2B, KAT6B, KATNB1, KCNC1, KCNH1, KCNH7, KCNH8, KCNIP1, KCNIP4, KCNJ3, KCNJ6, KCNK10, KCNK12, KCNMA1, KCNMB2, KCNN2, KCNN3, KCNQ3, KCNQ5, KCNT2, KCTD1, KCTD8, KDM2B, KDM4C, KDM5B, KHNYN, KIAA1217, KIAA1549, KIAA2012, KIF13B, KIF16B, KIF26B, KIF3A, KIF5B, KITLG, KLF12, KLF13, KLF7, KLHDC10, KLHL31, KLK1, KLK9, KRT23, KRT27, KYAT3, KYNU, LAIR1, LAMA2, LAMA3, LAMA4, LANCL1, LARGE1, LCORL, LDLRAD3, LEPR, LGALS3, LGALS4, LGI1, LHFPL6, LINGO2, LINS1, LIPC, LIPG, LMO4, LOXL2, LPAR1, LPCAT1, LPP, LRAT, LRBA, LRFN1, LRFN2, LRMDA, LRP1B, LRP3, LRRC27, LRRC4C, LRRC74A, LRRTM4, LSAMP, LURAP1L, LUZP2, LY6G5C, LYPD5, MACF1, MACROD2, MACROH2A2, MAGI1, MAGI2, MALRD1, MAML2, MAML3, MAP1B, MAP1LC3B2, MAP3K20, MAP3K5, MAP7, MARCHF1, MARCHF5, MARCHF8, MARK1, MARK4, MAST4, MASTL, MAT1A, MB21D2, MBLAC2, MBOAT1, MBTPS1, MCF2L2, MCHR1, MCHR2, MCM5, MCTP1, MCUR1, MDGA2, ME1, MEAK7, MECOM, MED12L, MED26, MED29, MED7, MEGF10, MEIOSIN, MEIS2, MERTK, METAP1, METTL24, MFSD1, MGAT5, MGRN1, MICAL2, MICB, MICOS10, MICU1, MIER3, MINDY4, MITF, MKI67, MKRN3, MKS1, MKX, MMP19, MMP26, MMRN1, MMS19, MOB3B, MOGAT1, MON1B, MOSMO, MOV10L1, MOXD1, MPHOSPH9, MPP7, MPPE1, MPPED2, MPRIP, MPZ, MRPL17, MRPL24, MRPL42, MRPS31, MSH5, MSI2, MSR1, MSRA, MSRB2, MTFMT, MTHFD1L, MTRFR, MTUS2, MUC13, MUC22, MUC4, MUCL1, MUSK, MVB12A, MX2, MYBPC1, MYEOV, MYH10, MYH11, MYH6, MYH9, MYL12BP2, MYLK4, MYO16, MYO18A, MYO18B, MYO1D, MYO1F, MYO1H, MYO3A, MYO3B, MYO5C, MYO7B, MYOCD, MYOM2, NAALADL2, NADSYN1, NAGA, NALCN, NALF1, NAT1, NAT16, NAV2, NBAS, NCAM1, NCAM2, NCF4, NCK2, NCKAP5, NCOA1, NDFIP2, NDRG1, NEBL, NEGR1, NEK7, NELL1, NEO1, NETO1, NEURL1, NFAM1, NFATC2, NFIA, NFIB, NFIL3, NFKBIL1, NGDN, NGEF, NHLH1, NHSL1, NIBAN2, NIPAL2, NKAIN2, NKAIN3, NLGN1, NLN, NLRP5, NMNAT2, NMUR2, NNT, NOL4, NOL4L, NOS1, NOTCH4, NOVA1, NPAS3, NPEPL1, NPRL3, NR1H4, NR2F2, NR3C2, NR5A2, NRCAM, NREP, NRG2, NRG3, NRP1, NRP2, NRXN1, NRXN3, NSG1, NSRP1, NSUN2, NT5DC3, NTM, NTN4, NTRK3, NTSR1, NUB1, NUBPL, NUP155, NUP210L, NUP93, NXPE1, NXPH1, NYAP2, OAS3, OCSTAMP, ODAD2, ODF1, OLFM2, OPCML, OR11H6, OR1L3, OR2A14, OR2B11, OR2I1, OR2J3, OR4C15, OR4N5, OR51L1, OR51V1, OR52E1, OR52E2, OR52N2, OR6C4, OR6K6, OR6N1, OR7A10, OR7A17, OR7E24, OR8A1, OSBPL10, OSBPL1A, OSBPL3, OSGIN2, OTOR, OTUB2, OVCH2, PACRG, PADI4, PALD1, PALM2AKAP2, PAPPA2, PAPSS1, PAPSS2, PARD3B, PARP11, PARVB, PATE2, PATJ, PAWR, PAX2, PBLD, PCCA, PCDH15, PCDH9, PCED1B, PCGF5, PCLO, PCMTD1, PCSK5, PDCD1LG2, PDE10A, PDE11A, PDE1C, PDE3A, PDE4B, PDE4D, PDE6C, PDE7A, PDE8B, PDGFD, PDZRN3, PDZRN4, PEAK1, PEBP4, PEG10, PFKFB3, PGCKA1, PGR, PHACTR1, PHACTR2, PHF21B, PHGDH, PI4K2A, PID1, PIEZO2, PIGK, PIGN, PIGO, PIK3AP1, PIK3C2B, PKD2L1, PLA2G4A, PLA2R1, PLB1, PLCB1, PLCB4, PLCE1, PLCXD2, PLEKHA5, PLEKHM3, PLG, PLPPR1, PLXNA4, PLXNC1, PMP22, PMS2, PNLIPRP3, POLD3, POLR3K, PON1, POSTN, POU2AF1, POU6F2, PPFIA2, PPIA, PPIP5K1, PPM1D, PPM1H, PPM1L, PPP1R12B, PPP1R12C, PPP1R15B, PPP2R2B, PRDM1, PRDM10, PRDM11, PREP, PREX2, PRICKLE2, PRKAB2, PRKCB, PRKCQ, PRKD1, PRKG1, PRKG2, PRKN, PRLHR, PRMT8, PROM1, PRP4K, PRPF6, PRRG4, PRSS16, PRSS37, PRTFDC1, PRXL2A, PSD2, PSD3, PSMB8, PSMD12, PSMD5, PSME4, PTCD2, PTER, PTK2B, PTPN14, PTPRD, PTPRG, PTPRM, PTPRN, PTPRR, PTPRS, PTPRT, PUM3, PXDNL, R3HCC1L, RAB10, RAB22A, RAB38, RAB3IP, RABGAP1L, RACGAP1, RAD50, RAD51B, RAI14, RALA, RALGAPB, RANGAP1, RAP1GAP2, RAPGEF5, RARB, RASGRF2, RASGRP1, RASGRP3, RASSF4, RASSF5, RBAK, RBBP8, RBFOX1, RBFOX2, RBM28, RBM45, RBM47, RBMS2, RBPJ, RBPMS, RCAN1, RCAN2, RCBTB1, RCL1, RCSD1, RECK, REG3A, RELN, RESP18, RETREG1, REV1, RFC3, RFTN1, RFTN2, RFX3, RGL3, RGS1, RGS20, RGS6, RGS7, RHBDL2, RHOBTB2, RHOBTB3, RHOH, RIC1, RILPL2, RIMS1, RIMS4, RIN2, RIN3, RINL, RIOK2, RIPK1, RMC1, RNASE8, RNASE9, RNF121, RNF144A, RNF150, RNF213, RNF216, RNF39, RNF7, RNF8, RNH1, RNPEP, ROBO2, ROBO4, ROR1, RORA, RP1L1, RP9, RPA3, RPH3A, RPH3AL, RPL26L1, RPS14, RPS6KA2, RSU1, RTRAF, RUFY3, RUNX1, RXRG, RYR1, RYR2, RYR3, S1PR3, SAMD4A, SAMD4B, SAMD5, SAMD9, SAMSN1, SASH1, SATB1, SAXO6, SBF2, SBSN, SCAMP5, SCARB1, SCARB2, SCD, SCFD1, SCGN, SCN2B, SCNN1A, SCYGR5, SDC4, SDK1, SDK2, SEC14L1, SEC24B, SEL1L3, SEMA3C, SEMA3E, SEMA4D, SEMA5A, SENP6, SEPTIN9, SERPINA9, SERPINB11, SERPINI1, SERPINI2, SERTAD2, SF3A1, SFMBT2, SGCD, SGCZ, SGMS1, SGTB, SH2D4A, SH3GL2, SH3PXD2A, SH3RF1, SH3RF3, SHC4, SHISA6, SHISA9, SHLD1, SHQ1, SHROOM3, SIAH3, SIGLECL1, SIK3, SIL1, SIRPA, SIRPB1, SIRPG, SIRT2, SKA2, SKAP1, SKAP2, SLAMF9, SLC12A1, SLC14A2, SLC15A1, SLC17A8, SLC18A1, SLC1A3, SLC1A4, SLC20A2, SLC22A12, SLC22A2, SLC22A3, SLC22A8, SLC24A4, SLC25A21, SLC25A48, SLC26A9, SLC27A6, SLC28A1, SLC31A2, SLC35E4, SLC35F1, SLC35F2, SLC37A1, SLC38A1, SLC38A8, SLC38A9, SLC39A11, SLC39A12, SLC40A1, SLC44A3, SLC6A11, SLC6A2, SLC7A7, SLC7A8, SLC8A1, SLCO3A1, SLCO5A1, SLIT1, SLIT2, SLIT3, SMC3, SMG7, SMIM36, SMOC2, SMYD3, SNAP25, SNRPD3, SNRPN, SNTB1, SNTB2, SNTG1, SNTG2, SNX10, SNX29, SNX3, SNX9, SOD3, SORBS1, SORCS1, SORCS2, SORCS3, SOX5, SOX6, SP100, SP4, SPAG16, SPAG17, SPAG6, SPATA21, SPATA6, SPATA6L, SPG21, SPINK6, SPMIP7, SPOCK1, SPOCK3, SPON1, SPRTN, SPRYD4, SPSB4, SQOR, SRC, SRP72, SRRM4, SS18L1, SSBP2, SSBP3, SSPN, ST14, ST18, ST6GALNAC3, STAB2, STAT4, STAU2, STC1, STEAP1B, STIM1, STK11, STK24, STK32A, STK32B, STK39, STON2, STRBP, STRN, STX7, SUGCT, SULF1, SULF2, SUMF1, SV2B, SV2C, SVIL, SYDE1, SYDE2, SYN3, SYNE1, SYNE2, SYNGR1, SYNPR, SYT2, TAAR6, TACC2, TACR1, TAF13, TAF8, TAFA1, TAFA2, TAGLN3, TAMM41, TANC1, TAP2, TARBP1, TAS2R31, TBC1D1, TBC1D14, TBC1D19, TBC1D22A, TBC1D22B, TBC1D5, TBC1D9B, TBL2, TCAF1, TCF12, TCF20, TCF4, TCF7L2, TCFL5, TDRD5, TECTA, TEK, TENM2, TENM3, TENM4, TERB1, TESPA1, TET3, TEX14, TEX29, TFCP2L1, TG, TGFBR2, TGIF1, THADA, THRB, THSD4, THSD7B, THUMPD2, TIAM2, TINCR, TLE1, TLE3, TLN2, TM4SF4, TM4SF5, TMC5, TMC7, TMEM108, TMEM120B, TMEM131L, TMEM132D, TMEM154, TMEM179, TMEM181, TMEM232, TMEM253, TMEM266, TMEM63C, TMPRSS11A, TMPRSS2, TMPRSS3, TMTC2, TNFRSF13B, TNFRSF19, TNFRSF1B, TNFSF14, TNFSF4, TNIK, TNIP1, TNNI3K, TNRC6B, TNS1, TNS3, TNXB, TOM1, TOP3A, TOX, TOX2, TPD52L1, TPH2, TPRG1, TRAK1, TRAPPC11, TRAPPC9, TRIM2, TRIM26, TRIT1, TRMT6, TRPC4, TRPM3, TRPM8, TRPS1, TSBP1, TSEN15, TSHZ2, TSLP, TSPAN9, TSPEAR, TTC12, TTC27, TTC29, TTC38, TTC39C, TTC6, TTLL11, TUB, TUFT1, TVP23A, TXNDC11, TXNDC15, TYR, UBASH3B, UBD, UBE3A, UBE3C, UBE3D, UBE4B, UBIAD1, UBR1, UFSP2, UGT2A2, UGT2B4, ULK4, UNC13A, UNC13C, UNC5B, UNC5C, UNC80, UPK3A, USH2A, USP10, USP18, USP20, USP25, USP33, USP45, USP7, UTRN, VAMP5, VANGL2, VAT1L, VAV3, VAX2, VCAM1, VDAC3, VGLL4, VPS13B, VPS26A, VPS35L, VPS41, VPS53, VRK1, VTI1A, VWA5B1, VWC2, VWDE, WASHC4, WDFY4, WDPCP, WDR36, WDR46, WDR49, WDR64, WDR70, WDR72, WDR73, WNK2, WWC1, WWOX, WWP1, WWP2, XKR6, XKR8, XPNPEP1, XPO1, XPOT, XRCC5, XXYLT1, XYLT1, YTHDC2, ZAR1L, ZBTB10, ZBTB2, ZBTB7C, ZC3H10, ZDHHC2, ZFAT, ZFHX3, ZFYVE28, ZGPAT, ZHX2, ZKSCAN4, ZMYM1, ZMYND8, ZNF142, ZNF154, ZNF217, ZNF322, ZNF33B, ZNF385B, ZNF385D, ZNF407, ZNF423, ZNF436, ZNF485, ZNF521, ZNF528, ZNF536, ZNF543, ZNF558, ZNF565, ZNF596, ZNF620, ZNF675, ZNF679, ZNF736, ZNF75A, ZNF789, ZNF804B, ZNHIT3, ZNRF1, ZNRF3, ZPLD1, ZSWIM7
